Source: Rummagene, which extracts columns of genes from supplementary tables. Genes are given as human symbols even where the study used another organism, and not in the table's order.

Genes (689): CDK5, TNIK, COASY, PACSIN3, TRIB2, MAP2K3, RPS6KA1, CDK11B, FER, IP6K2, RIPK2, CDKL4, GCKR, PIP4K2C, MAPK13, NME7, PANK1, NEK11, PFKL, MAP3K7, NEK9, AKAP8, PRKD2, NLK, BRSK1, NEK2, MAP2K7, CDK13, ACVR2B, VRK3, NUAK1, MAP3K1, MERTK, TLK1, ACVRL1, COQ8B, PALS1, ERBB4, YES1, AK7, CHEK1, NMRK2, CAMK1G, MUSK, PRPS1L1, BLK, MYLK2, PEAK1, FN3KRP, IRAK2, PKMYT1, CSNK1D, PRKD3, AGK, PRPS1, MAGI2, EIF2AK3, PDK4, MAPKAPK2, ADK, CALM1, TAOK3, CDK7, PDPK1, ALPK3, NME9, DCK, PLK3, LATS2, SIK2, PACSIN1, TNNI3K, EPHB3, MAST3, CKM, PCM1, SCGB2A1, MVK, IP6K1, DGKB, MAPK6, MAPK14, CNKSR1, PRKCD, NME6, HCK, PLK1, CLK3, CSNK2A2, FLT3, TSSK6, PRKCSH, PRKCB, EPHA10, OXSR1, SKP2, NEK1, ZAP70, ZMYND8, CNKSR3, CDK12, AXL, NEK4, SCYL3, CLK4, DGKQ, MAP3K14, FN3K, WEE1, DYRK2, STAP2, PTK2, DGKD, IGSF22, RPS6KA6, NRBP2, IRAK1, TWF2, AK2, TGFBR2, TAOK2, DAPK1, IKBKE, MET, RFK, PTK7, TPR, ATMIN, SBK1, MAP3K10, PEAK3, CDK14, PHKG2, CDC7, TWF1, GK, RPS6KA5, PIP5KL1, RPS6KB2, VRK2, SNRK, PIK3CD, CAMK1, RPS6KA4, PAK6, NAGK, MAP2K1, ITPK1, ITPKA, UCKL1, MAPK15, GK5, CAMK2N1, TTK, MAP3K6, MRC2, ACVR1, PAK5, FGFR3, STK38, RIPK3, CSNK1G2, GRK4, MAGI1, SLK, MAP4K3, STRADB, KDR, PIP5K1B, PAPSS2, MAP3K11, PRKCI, TSSK4, CALM2, DMPK, CAMK1D, MARK3, GALK2, WNK1, GRK6, DAPK3, CAMKK2, ULK3, NEK6, AAK1, PNCK, CHEK2, PRKCE, STK4, NEK10, TK2, SCYL1, AK3, NEK7, EPHB6, AKAP12, BUB1B, CSNK1E, MAP3K15, FYN, INSRR, CSNK1G1, SH3BP4, TKFC, PKN1, STK24, KIT, NTRK1, PAK2, PRPSAP2, FGFR1, MAP3K4, SLAMF6, PLK4, MAP3K7CL, STK39, MAP3K8, ACVR1B, PRKX, DTYMK, STK32A, RP2, CSNK2A1, LYN, TTBK1, STK17A, CIB4, WHR1, PRKCZ, MAP3K2, ABL1, SPHK2, KHK, GCK, RNASEL, EPHB2, ROS1, ITPKB, PIK3C2G, GRK7, SMG1, LMTK2, STRADA, MAPKAPK3, MPP2, ROR2, PANK2, PANK3, TAF1, CDK10, RET, DGKK, XYLB, BMX, PXK, MAST1, MKNK1, MARK1, PSKH1, WNK2, MAP4K5, FLT1, TEC, PKN3, PRPSAP1, BUB1, NTPCR, CDK2, GUK1, MAP3K5, HIPK4, STYK1, CERKL, CLK1, PIP5K1C, RBKS, PDGFRB, ZC3HC1, UHMK1, MAPK9, NUAK2, PRKCA, STK32C, ERBB3, TTC33, CDKL5, AKAP14, SRPK3, CDK17, MLKL, NME1, PRKCQ, LAMTOR3, RPS6KA2, PLXNB3, NADK, LRRK2, MAST2, PI4KB, LATS1, STK36, STK32B, ULK4, STAP1, MPP4, FASTK, PDGFRA, CD2, SRC, GSK3B, EPHB1, EPHA3, MARK2, GLYCTK, MAPK7, AKAP8L, BMPR2, CDK16, TESK1, CDK18, CSNK1G3, ANKK1, TNK2, NEK8, LCK, CAMK2A, NRBP1, TTBK2, ATR, PBK, GRK3, PINK1, DYRK1B, LRPPRC, MORN1, PKM, PLXNA3, HUNK, EPHA2, PDIK1L, AMHR2, CDKL2, MAPK10, RIOK3, MAP3K13, SYK, HK3, PHKG1, MAPK12, IP6K3, IPPK, MYLK, GAK, PAK4, EPHB4, PIP4K2A, PKLR, RAF1, MAP4K4, CDC42BPA, CSF1R, SRMS, STK33, FLT4, HGS, NRGN, DYRK1A, PLXNB1, ACVR2A, MAK, PIM1, SGK2, TGFBR1, PIM2, CRIM1, PIK3CA, TAF1L, MAP3K20, BTK, TXK, STK11IP, ALK, MAP2K6, CIB1, EPHA1, DDR1, TPD52L3, CDK15, DCAKD, ETNK1, ROCK1, NME2, PKN2, MAP3K12, DNAJC6, CDK4, NME3, MOS, FGFRL1, CSNK1A1L, ULK1, MAP4K1, PGK1, MARK4, SRPK2, AURKAIP1, FCSK, BMPR1B, CHKA, GK2, EEF2K, NRK, ADCK2, PFKM, TNK1, PRKCG, MADD, ALDH18A1, NME5, TEK, GSK3A, PRKD1, EPHA7, JAK2, EIF2AK4, CAMK2G, MAPK3, CDK20, IRAK3, EPHA6, ARAF, MAP2K2, GALK1, TRIB1, PSKH2, PRPS2, EPHA8, PLXNB2, HK2, TAOK1, PTK2B, MAP4K2, CDK8, CKMT2, MAPK11, NME8, STK17B, CDC42SE2, CMPK1, PIK3C2A, DCLK1, PLXNA1, MAGI3, HIPK2, TSSK2, SH3BP5, FGFR4, DGKH, MELK, PMVK, MPP7, CAMK2D, GNE, PIK3C3, CASK, PLK2, CSNK1A1, VRK1, BRSK2, PIK3CB, PIK3AP1, STKLD1, PASK, KSR1, SKAP1, HASPIN, PLXNA2, UCK1, IKBKG, DGKG, ATM, CDK19, CERT1, EGFR, DOK1, PRKG1, RIPK4, FGFR2, TESK2, PICK1, PRKACB, MINK1, PGK2, CALM3, CDC42BPB, PAPSS1, FRK, EIF2AK2, NEK3, MAPK8, CERK, IGF1R, TRRAP, HIPK3, ASB10, DDR2, DYRK3, HIPK1, CKB, SRPK1, MAPKAPK5, CAMK4, INSR, PDK3, SNX16, MAPK1, CHUK, WNK4, FGR, AKT3, MAP3K3, PRKAA1, IRAK4, PRP4K, CKMT1B, SH3BP5L, PDGFRL, MST1R, RIOK1, TK1, AK5, CIT, AURKC, MPP1, BRAF, PLXNC1, LTK, MFHAS1, JAK1, NME4, IQCH, LRRK1, DGKA, JAK3, GRK1, PFKP, SHPK, PDK1, PIK3C2B, ADCK5, CDK9, PRKACA, TYRO3, IPMK, WNK3, ALPK2, RIOK2, STK3, STK10, AURKA, CDKL3, LMTK1, IKBKB, TSSK3, PI4K2B, AURKB, PLXND1, SCYL2, PRKG2, PRKDC, PI4K2A, EIF2AK1, LMTK3, CSK, RPS6KC1, PI4KA, STK38L, DGKE, MAP3K19, DSTYK, MAPK4, PIK3R3, GRK5, PDXK, STK16, ALPK1, EPHA5, BMPR1A, AK1, TIE1, ERBB2, TYK2, DCLK3, RPS6KA3, DYRK4, ERN2, TRAF3IP3, SPHK1, PRKAA2, CAVIN3, NEK5, HK1, HKDC1, SGK1, MAP2K5, ERN1, DCLK2, PACSIN2, GRK2, KSR2, ETNK2, CLK2, AK8, CAMKK1, GRIP2, STK35, SGK3, PIK3R4, NTRK3, TRIB3, CAMK2B, EPHA4, ACVR1C, BCKDK, LY6G5B, ADPGK, PTK6, TEX14, TAB2, NTRK2, MAP3K9, RYK, ROR1, PAK1, PIM3, MAP2K4, PIK3CG, STK11, MPP3, NMRK1, CDKL1, MASTL, ILK, DGUOK, ROCK2, AKT1, ITK, MATK, TSKS, ULK2, FES, CILK1, PIP5K1A, CAMKV, PANK4, PDK2, DAPK2, TPK1, STK25, PRKACG, PNKP, PRKCH, DGKZ, RIPK1, PTCD2, AK4, PIP4K2B, ABL2, AKT2, TLK2, UCK2, MTOR, AKAP7, CDK6, STK40, CDK3, ITPKC, PLXNA4, MKNK2, TBK1, CDC42BPG, LIMK2, BMP2K, PAK3, RPS6KL1, RPS6KB1, DGKI, TSSK1B, LIMK1
Column: oncotarget-07-51163-s002.docx-0-Gene_symbol
Caption: FLT3-ITD oncogenic receptor, we screened a library of siRNAs targeting the entire human kinome (**Supplementary Table S1**)

Paper: PMC5239466
